Paper: PMC11047310
Source: Rummagene, which extracts columns of genes from supplementary tables. Genes are given as human symbols even where the study used another organism, and not in the table's order.

Column: animals-14-01246.nxml-Table_4-Position_Mb
Genes (22): ACYP2, BIRC6, CFAP74, FGF1, FGF5, GRID2, MATR3, NEBL, NOL6, PAK1, PRDM16, PRICKLE2, PTPRM, RARA, RERE, SDC1, SMG6, STIM1, SVIL, SYN3, TMEM63C, XRCC4
